Source: Rummagene, which extracts columns of genes from supplementary tables. Genes are given as human symbols even where the study used another organism, and not in the table's order.

Genes (440): ACAT1 ACBD7 ACLY ACO2 ACOT7 ACSL4 ACTG1 ACTN4 ACYP1 AGR3 AHCY AHSA1 AK1 AKR1A1 AKR1B1 AKR1E2 ALDH4A1 ALDH6A1 ALDH7A1 ALDH9A1 ALDOC ALYREF AMPH ANP32A ANP32B ANXA4 ANXA5 ANXA6 AP1B1 AP3B2 APBA1 API5 ARCN1 ARF4 ARFIP1 ARL6IP5 ARPC1A ARPC4 ATP1A1 ATP1B1 ATP2A2 ATP2B1 ATP5F1B ATP5F1C ATP5F1D ATP5MC2 ATP5MG ATP5MK ATP5PB ATP5PD ATP5PF ATP5PO ATP6V0A1 ATP6V0D1 ATP6V1A ATP6V1D ATP6V1E1 ATP6V1G1 ATP6V1H BUB3 CALB2 CAND1 CAP1 CAPRIN1 CAPZA1 CAPZB CCT2 CCT5 CCT6A CCT7 CCT8 CDC42 CHMP4B CKAP4 CKB CLTA CLTC COPA COPB2 COPZ1 COX4I1 COX5A COX6A1 COX7A2 COX7A2L COXFA4 CPSF6 CRABP1 CRABP2 CS CSGALNACT1 CTSD CYB5A CYB5R1 CYCS DAD1 DARS1 DBI DCLK1 DCTN2 DDOST DDX1 DDX17 DDX39B DDX3X DDX6 DECR1 DLAT DLD DNAJA4 DNAJC5B DPYSL2 DPYSL3 DSTN DUSP19 DYNC1H1 DYNLRB1 ECI1 EEF1A1 EEF1A2 EEF1B2 EEF2 EFHD2 EIF2S1 EIF3E EIF3F EIF4A2 EIF4A3 EIF4G3 EIF4H ENO1 EPB41 ERC2 ERLIN2 ERP29 ERP44 ESD ETFA EZR FASN FDPS FH FKBP1A FLNB FSCN1 FUBP1 FXR1 GAPDH GLRX5 GLTP GOT1 GOT2 GPI GSN GSTA4 GSTO2 H2AZ1 HDGF HMGB3 HNRNPA1 HNRNPA2B1 HNRNPA3 HNRNPH2 HNRNPH3 HNRNPK HNRNPM HNRNPR HNRNPU HP1BP3 HSD17B10 HSD17B4 HSP90AA1 HSP90AB1 HSPA1A HSPA4 HSPA4L HSPA5 HSPA8 HSPA9 HSPD1 HSPE1 HSPH1 HYOU1 IDH1 IDH3A ILF2 KARS1 KATNAL2 KHSRP KPNB1 KRT14 KRT18 KRT24 KRT5 KRT71 KRT8 LASP1 LCP1 LDHA LDHB LMAN2 LMNA LMNB1 LRBA LZTFL1 MAP1B MAP4 MAPRE1 MARCKS MARCKSL1 MAT2A MATR3 MDH1 MDH2 MGST1 MIF MLEC MPI MRPL12 MT-ATP8 MT-CO2 MT-ND4 MTPN MYH10 MYL6 MYO6 MYO7A NACA NDUFA11 NDUFA2 NDUFA5 NDUFB10 NDUFB6 NDUFB9 NDUFS3 NDUFS6 NEDD8 NELL1 NFAM1 NHERF2 NHS NMRAL1 NONO NPM1 NSF NSFL1C NUCLEOLIN NUDC NUDT2 OC90 OSBPL11 OTOF P4HB PA2G4 PAFAH1B2 PAK3 PDHA2 PDHB PDIA3 PDIA6 PEBP1 PFDN1 PFKP PFN2 PGAM1 PGD PGK2 PGLS PGM1 PGM2L1 PGRMC1 PHB1 PHB2 PITPNA PKLR PLPBP PPIA PPIB PPID PRDX1 PRDX3 PRDX6 PRPF19 PSMA3 PSMA6 PSMA7 PSMB1 PSMB2 PSMB3 PSMB5 PSMC1 PSMC2 PSMC5 PSMF1 PSPC1 PTBP1 PTGES3 PTMA PTPRF RAB10 RAB11A RAB14 RAB18 RAB2A RAB3B RAB5A RAB5B RAB6A RABL6 RACK1 RAN RANBP1 RBBP4 RBM3 RBM38 RBM8A RDX RFX3 RNPEP RPL11 RPL12 RPL13 RPL14 RPL15 RPL22 RPL23A RPL27 RPL27A RPL3 RPL34 RPL6 RPL7 RPL7A RPL8 RPL9 RPLP0 RPLP2 RPN1 RPS10 RPS13 RPS14 RPS15A RPS16 RPS19 RPS2 RPS20 RPS21 RPS24 RPS27A RPS28 RPS3 RPS3A RPS4X RPS8 RPSA RTCB RTN1 S100A6 SAFB SCAMP1 SCAMP2 SCCPDH SCN2A SCRN1 SDHA SEC13 SEC22B SERPINH1 SF3A1 SF3B3 SFPQ SFXN3 SH3BGRL SH3GLB2 SHTN1 SKP1 SLC17A8 SLC25A11 SLC25A12 SLC25A22 SLC25A5 SLK SMPX SNAP91 SNRPD1 SNRPD2 SNRPE SOD1 SPTAN1 SPTBN1 SRSF1 SRSF2 SRSF7 STARD10 STIP1 STMN1 SUB1 SUGT1 SUMO2 SYN3 TAF15 TALDO1 TCP1 TIMM8A TKTL1 TMCC2 TMSB4X TPI1 TPM3 TPPP3 TSN TTC9 TUBA1A TUBA3E TUBB3 TUBB4B TWF2 TXN TXNDC17 UBE2K UGDH UQCRC2 UQCRFS1 VAPA VAT1 VCL VDAC1 VDAC2 VDAC3 VIM WDR1 XPNPEP1 YBX1 YWHAB YWHAE YWHAG YWHAH YWHAQ YWHAZ ZC3H14
Column: 41467_2021_25077_MOESM10_ESM.xlsx-MaxQ_peptides-Unnamed_36; 41467_2021_25077_MOESM10_ESM.xlsx-MaxQ_proteins-Unnamed_6
Caption: data completeness even at very low sample injection amounts (Fig. 3 and Supplementary Fig. **7**)  Supplementary Data 7

Paper: PMC8352929
